Paper: PMC12123822
Source: Rummagene, which extracts columns of genes from supplementary tables. Genes are given as human symbols even where the study used another organism, and not in the table's order.

Column: 12967_2025_6621_MOESM2_ESM.pdf-0-ITGAX
Genes (7): CLDN5 COL1A1 COL3A1 DCN ENG MAFB PECAM1

Column: 12967_2025_6621_MOESM7_ESM.xlsx-Supplementary_Table_S1-Supplementary_Table_S1_Primers_for_RT-qPCR_analysis_of_neuronal_differentiation_marker_genes_and_internal_control_gene
Genes (11): ACTB CHGA ENO2 GAP43 SLC2A1 SLIT3 SNAP25 SYN3 SYP TH VEGFA
